Gene lists read by software from the paper's tables and supplementary files (Rummagene). Names were converted to human gene symbols, whatever the organism studied; row order is not kept.

Genes (8): KRT20, PLAUR, CHI3L1, BCL2, ERCC5, KLK6, PRL, IL6
Column: v1.xml-Table_1-Name

Paper: PMC3273415
